Gene lists read by software from the paper's tables and supplementary files (Rummagene). Names were converted to human gene symbols, whatever the organism studied; row order is not kept.

Genes (10): F8 F11 F3 F5 F9 F10 F2 ATP5PF F7 F12
Column: 41598_2023_Article_37958.pdf-1-Function; 41598_2023_Article_37958.pdf-184-Function

Genes (6): F10 F9 F8 F11 F12 F7
Column: 41598_2023_Article_37958.pdf-4-Function

Paper: PMC10319869
